Paper: PMC11760297
Gene lists read by software from the paper's tables and supplementary files (Rummagene). Names were converted to human gene symbols, whatever the organism studied; row order is not kept.

Column: mmc2.xls-15_circRNA_expression-source_gene_ID; mmc2.xls-15_circRNA_expression-source_gene_symbol
Genes (13): ARAP2, ARHGAP5, CEP70, CPSF6, GLCCI1, HIF1A, MAP3K5, OXR1, QSER1, SAMHD1, SULF2, TRPS1, ZNF800

Column: mmc3.xls-mRNA-Target
Genes (121): ACSL4, AGO2, ARID1B, ARL17B, ATP6V1G3, AURKA, AWAT2, AZI2, BRCA2, C5orf15, CACNG8, CADM2, CDH7, CDKN1A, CITED2, CLCN6, COL19A1, CPOX, CXCL5, CXXC4, DLC1, DLGAP2, DOK6, EBNA1BP2, EIF5A2, ELAVL4, EPHB1, FAM168B, FAM20B, FIBIN, FOXP1, FUT6, G3BP2, GALNT10, GM2A, GOLGA8A, GOLGA8B, GPR107, GSTO2, HABP4, HINT1, HNRNPU, HOOK3, IFIT1, KCNAB1, KCNJ10, KCNK16, KIF1C, KLHL23, KRTAP4-9, LEPROTL1, LHFPL3, LRRC8B, LYPLA1, MCTS1, MGRN1, MIDN, MSL2, NDNF, NHS, NYAP2, OIP5, PANK3, PATJ, PELI1, PGRMC2, PLSCR1, POF1B, PPIP5K2, PPP3R1, PRKAA2, PRKAB1, PRRC1, PSG4, PTCHD3, PURB, RABGEF1, RARB, RBM7, RBMS3, RFX1, RGS5, RPS27A, RRP8, SEC63, SERPINC1, SLCO4C1, SMNDC1, SNAP47, SOCS5, SRPRB, STAM, STARD5, STK24, STPG1, TACR3, TAOK1, TBX4, TENT4A, TIMM8B, TM6SF1, TMC7, TMEM70, TMOD2, TMPRSS15, TPI1, TPPP, TRIM33, TULP4, UBXN7, VCAN, WNT5A, YWHAQ, ZBTB20, ZBTB40, ZDHHC2, ZMAT3, ZNF117, ZNF37A, ZNF654, ZNF90
